Paper: PMC9620622
Gene lists read by software from the paper's tables and supplementary files (Rummagene). Names were converted to human gene symbols, whatever the organism studied; row order is not kept.

Column: 12920_2022_Article_1383.nxml--Description
Caption: adjusting for tumour purity, CD44 was significantly correlated with 38T-cell markers in STAD (Table **2**)  The correlation between CD44 and T-cell gene markers was analysed by using the TIMER databaseCorTh1STAT4SATAT1TNFIFNGTh1-likeCXCR3BHLHE40CD4Th2STAT5ATregCCR8TGFB1Resting TregIL2RAEffector Treg T-cellTNFRSF9Effector T-cellFGFBP2FCGR3ANative T-cellSELLEffector memory T-cellGZMKGZMAResident memory T-cellCXCR6MYADMGeneralMemory T-cellIL7RExhausted T-cellLAG3CXCL13LAYN
Genes (22): GZMK, TGFB1, CXCR3, IFNG, CD4, GZMA, IL7R, SELL, IL2RA, TNF, FCGR3A, TNFRSF9, MYADM, LAYN, STAT5A, CCR8, CXCR6, FGFBP2, LAG3, BHLHE40, CXCL13, STAT4
